Source: Rummagene, which extracts columns of genes from supplementary tables. Genes are given as human symbols even where the study used another organism, and not in the table's order.

Genes (1877): A2M A4GALT AARS1 ABCA6 ABCA7 ABCB1 ABCD1 ABCG2 ABL2 ABLIM3 ABTB2 ACAP1 ACE ACHE ACOD1 ACOT13 ACOT9 ACSL1 ACSL4 ACSM5 ACTL10 ACVR2A ADA ADAM28 ADAMDEC1 ADAMTS14 ADAMTS6 ADAMTS7 ADAP2 ADAR ADARB2 ADGRB1 ADGRE1 ADGRG6 ADM ADM2 ADORA2A ADORA3 ADPRH ADPRM AEN AFG2A AGRN AGT AGXT AHNAK2 AHRR AIDA AIM2 AK4 AKAP12 AKAP3 AKAP7 AKAP8 AKT1S1 AKT3 ALAS1 ALCAM ALDH1A1 ALDH1A2 ALDH1B1 ALDH1L2 ALDOB ALX1 ALYREF AMACR AMOTL2 AMPD3 AMPH AMZ1 ANGPTL1 ANGPTL6 ANK3 ANKEF1 ANKFY1 ANKRD1 ANKRD22 ANKRD33B ANKRD66 ANKS1B ANO5 ANOS1 ANP32B ANXA10 ANXA2R AOC2 AP1S3 APOBEC1 APOBEC3A APOBEC3A_B APOBEC3B APOBEC3C APOBEC3D APOBEC3F APOBEC3G APOBEC3H APOC2 APOD APOE APOF APOL1 APOL2 APOL3 APOL4 APOL6 AQP9 ARG1 ARG2 ARHGAP25 ARHGAP27 ARHGAP31 ARHGEF26 ARHGEF3 ARID5A ARL5B ARMC9 ARMCX3 ARNT2 ARRDC3 ARSB ASB2 ASCC3 ASCL2 ASIP ASPA ASPHD2 ATCAY ATF3 ATF5 ATL1 ATL3 ATP10A ATP10B ATP10D ATP13A3 ATP1B1 ATP6V0A1 ATP6V0D2 ATP7A ATP8B4 AURKB AXL AZI2 B2M B3GALT2 B3GALT4 B3GAT2 B3GNT5 B4GALT5 BAG1 BARD1 BATF BATF2 BATF3 BAZ1A BBS10 BBS12 BCAR3 BCAS4 BCL2L14 BCL3 BEST1 BEST4 BET1 BHLHE40 BIRC3 BLMH BLNK BLOC1S2 BLVRA BLZF1 BMAL1 BMAL2 BNIP5 BRCA2 BRIP1 BRSK1 BST2 BTBD19 BTC BTN3A1 BTN3A2 BTN3A3 BUB1 C11orf68 C12orf60 C14orf119 C17orf67 C18orf54 C19orf38 C1GALT1 C1QA C1QB C1QC C1QTNF1 C1S C1orf122 C1orf74 C2 C21orf91 C22orf42 C2orf42 C2orf66 C3 C3AR1 C4orf33 C5 C5orf34 C5orf58 C6orf62 CA13 CA2 CABLES1 CABP4 CACNA1A CACNA1G CACNA1I CALCA CALCRL CALD1 CALHM6 CAMSAP2 CAPN2 CARD16 CARD6 CASP1 CASP12 CASP5 CASP7 CASZ1 CATSPERD CAVIN1 CBLN3 CBR1 CBS CBY3 CCDC181 CCDC39 CCDC50 CCDC87 CCDC89 CCDC9 CCDC92 CCL1 CCL13 CCL19 CCL2 CCL20 CCL22 CCL23 CCL24 CCL4 CCL4L1 CCL4L2 CCL5 CCL7 CCL8 CCM2L CCNA1 CCND1 CCND2 CCND3 CCNG1 CCR1 CCR5 CCR7 CCRL2 CD109 CD163 CD163L1 CD180 CD207 CD226 CD244 CD274 CD276 CD300E CD38 CD40 CD47 CD69 CD72 CD74 CD80 CD84 CD86 CD9 CDC42EP2 CDCA4 CDH1 CDHR5 CDK17 CDK18 CDKN1A CDKN1C CDKN2B CEACAM1 CEACAM3 CEBPB CEBPD CEMIP CENPP CEP19 CES1 CETN3 CETP CFAP263 CFAP46 CFAP54 CFAP69 CFAP73 CFAP91 CFB CFH CGAS CH25H CHAC1 CHAC2 CHI3L2 CHMP5 CHORDC1 CHRM5 CHRNA10 CHRNA6 CHRNB2 CHST7 CIMAP1B CISH CKB CKS2 CLBA1 CLDN11 CLDN23 CLDND1 CLEC2B CLEC2D CLEC4D CLEC4E CLEC4F CLEC5A CLIC4 CLIC5 CLU CMKLR1 CMPK2 CMTR1 CMYA5 CNGA1 CNN1 CNP COA5 COBL COL1A1 COL27A1 COL4A2 COL8A1 COMMD3 COPB2 CORIN COXFA4L3 CPA6 CPEB3 CPNE7 CPT1A CPT1B CR1L CRACDL CREB3L3 CREBRF CRIM1 CRLF2 CRP CRTAM CRY1 CRYBB3 CSF2RA CSF3R CSNK1G2 CSRNP1 CST6 CTCFL CTRL CTSL CTSS CTTNBP2NL CTXN1 CX3CL1 CX3CR1 CXCL1 CXCL10 CXCL11 CXCL12 CXCL13 CXCL16 CXCL2 CXCL3 CXCL8 CXCL9 CXCR4 CXCR6 CYP19A1 CYP1A1 CYP1B1 CYP26A1 CYP27A1 CYP27B1 CYP2J2 CYP4F22 CYTH1 DACT3 DAGLA DAPP1 DAXX DBF4B DCAF7 DCANP1 DCDC1 DCDC2B DCK DCP1A DCSTAMP DCUN1D3 DDIT4 DDO DDX24 DDX3X DDX3Y DDX4 DDX60 DDX60L DEFA1 DEFA3 DEFB1 DENND1B DEPP1 DHDH DHFR2 DHRS9 DHX58 DKK3 DLL1 DMD DMXL2 DNAAF1 DNAH12 DNAJB4 DNAJB5 DNAJC1 DNAJC28 DNASE1L2 DOCK4 DPCD DPYS DPYSL3 DRAM1 DRAP1 DSE DSG2 DSP DTX3L DUOX2 DUOXA2 DUSP16 DUSP19 DUSP2 DUSP28 DUSP5 DYNLL1 DYNLT1 DYNLT5 DYSF DZIP1L EBI3 ECEL1 EDEM1 EDN1 EDNRB EFR3A EGR1 EGR2 EHD4 EHF EIF2AK2 EIF3L ELAVL4 ELF1 ELFN1 ELL3 ELOVL7 EML1 EML4 EMP1 EMP2 ENDOD1 ENG ENPP1 ENPP2 ENTPD7 EOLA1 EOMES EPAS1 EPB41L3 EPC1 EPHB2 EPOP EPSTI1 ERAP2 EREG ERI2 ERICH3 ERLEC1 ERLIN1 ESM1 ESPL1 ESR1 ESR2 ETNK1 ETV3 ETV6 ETV7 EXOC3L1 EXOC4 EXOSC9 EXT1 F2RL2 FABP3 FABP5 FAM135B FAM170B FAM184A FAM186B FAM20A FAM20C FAM241A FAM3B FAM3C FAM47E-STBD1 FAM53A FAM8A1 FAM90A1 FAP FAR1 FAS FASLG FBXO39 FBXO6 FCGR1A FCGR2A FCGR3A FCGR3B FCRL4 FEZ1 FFAR2 FFAR3 FGD2 FGL2 FICD FILIP1L FITM1 FKBP1B FKBP5 FLT1 FMNL2 FN1 FNDC3B FNDC4 FNDC7 FOS FOSB FOSL1 FOSL2 FOXC1 FPR1 FPR2 FPR3 FRMD3 FSCN1 FST FTL FUCA1 FUT4 FXYD6 FZD2 FZD5 G3BP1 G6PC1 GADD45B GADD45G GAK GAL3ST1 GAL3ST4 GALM GALNT2 GAPT GAREM1 GARIN4 GART GATA2 GBP1 GBP2 GBP3 GBP4 GBP5 GBP6 GBP7 GCA GCH1 GCLC GCLM GCNA GCNT1 GCNT2 GEM GEMIN5 GEN1 GGT5 GIMAP1-GIMAP5 GIMAP2 GIMAP4 GIMAP5 GIMAP6 GIMAP7 GIMAP8 GIN1 GJA3 GJA4 GK GLI3 GLIPR2 GLRX GML GMPR GNB4 GNG4 GNMT GNRH1 GOLPH3L GOSR1 GPATCH11 GPBAR1 GPC2 GPD2 GPNMB GPR137B GPR15 GPR155 GPR157 GPR161 GPR171 GPR180 GPR31 GPR33 GPR35 GPR68 GPR84 GPX2 GRAMD1B GRB10 GREM1 GRHL1 GRIN2C GRIN3A GSDMD GTF2E1 GTF2IRD1 GTPBP1 GTPBP2 GUCY1A1 GZMB H1-0 H1-2 H1-3 H1-4 H2AC18 H2AC19 H2AC20 H2AC21 H2AC6 H2BC12 H2BC18 H2BC21 H2BC5 H3-5 H3C4 H3C6 H4C14 H4C8 HAMP HAPLN3 HASPIN HAVCR1 HAVCR2 HCAR2 HCN3 HDX HEATR9 HEG1 HELB HELZ2 HERC5 HERC6 HES1 HES2 HES4 HESX1 HEXD HEY1 HEY2 HIC1 HIP1 HIVEP1 HK2 HLA-A HLA-B HLA-C HLA-DOB HLA-DPA1 HLA-DQA1 HLA-DRA HLA-E HLA-F HLA-G HMOX1 HMSD HOMER2 HOMEZ HPS5 HPSE HR HRH1 HS3ST1 HS3ST3B1 HSD11B1 HSD17B14 HSD3B7 HSH2D HSPA1A HSPA1B HSPA1L HSPA4L HSPA6 HSPH1 HTR1D HTRA4 IARS1 ICAM1 ICAM2 ICAM3 ID1 IDO1 IDO2 IER2 IER3 IER5 IER5L IFI16 IFI27 IFI27L2 IFI30 IFI35 IFI44 IFI44L IFI6 IFIH1 IFIT1 IFIT1B IFIT2 IFIT3 IFIT5 IFITM1 IFITM10 IFITM2 IFITM3 IFITM5 IFNAR1 IFNGR1 IFNLR1 IFRD1 IFT56 IFT74 IFT81 IGF2BP2 IGF2BP3 IGFBP2 IGFBP4 IGIP IGSF1 IGSF3 IKBKE IL10 IL12RB1 IL12RB2 IL13RA1 IL15 IL15RA IL17RB IL18 IL18BP IL1A IL1B IL1R1 IL1R2 IL1RN IL23A IL27 IL36RN IL3RA IL4I1 IL6 IL6ST IL7R IL9R IMPA2 INAVA INHA INHBA INSIG1 IQGAP2 IRAK2 IRF1 IRF2 IRF2BPL IRF3 IRF5 IRF7 IRF8 IRF9 IRGM ISG15 ISG20 ISOC1 ITGA1 ITGA11 ITGAV ITGB7 ITIH2 ITIH4 ITPRIPL2 JADE2 JAK2 JRKL JUN JUNB JUP KAT2B KBTBD7 KBTBD8 KCNE2 KCNH4 KCNJ10 KCNJ11 KCNJ2 KCNN1 KCTD11 KCTD14 KCTD19 KCTD21 KDR KEAP1 KHDC4 KIAA0040 KIAA0825 KIAA1217 KIAA1671 KIAA1958 KIF14 KIFBP KIFC3 KIR2DL1 KIR2DL4 KIR2DL5A KIR2DS5 KIR3DL1 KIR3DL3 KITLG KLF10 KLHDC7B KLHL31 KLHL34 KLHL41 KLK10 KLK8 KLK9 KMO KPNA7 KPNB1 KPTN KREMEN2 KRT1 KRT2 KRTAP16-1 KYNU LACC1 LAD1 LAG3 LAIR2 LAMP3 LAMP5 LAP3 LARP4 LCN12 LCOR LDHAL6A LDHAL6B LEPR LGALS2 LGALS3 LGALS3BP LGALS8 LGALS9 LGALS9B LGALS9C LGMN LHFPL1 LHFPL2 LHX2 LIAT1 LIF LIFR LIG4 LILRA5 LILRB3 LILRB4 LIMS1 LIN37 LIPA LIPG LIPM LMNB1 LMO2 LMTK3 LPAR1 LPAR6 LPGAT1 LPL LPXN LRATD2 LRG1 LRIF1 LRP12 LRRC2 LRRC3 LRRC32 LRRC3B LRRCC1 LRRN3 LSS LTF LY6E LYPD3 LYPLA1 LYSMD2 MAB21L2 MACC1 MAFB MAFF MAFK MAMLD1 MAOA MAP1LC3C MAP3K14 MAP3K5 MAP3K8 MAP6 MAPK8IP2 MARCKS MARCKSL1 MARVELD2 MASTL MATCAP1 MAVS MAX MB21D2 MC5R MCL1 MCOLN2 MCUB MDK ME1 ME3 MED12 MED18 MED20 MELTF MEP1A MET METTL13 METTL18 MEX3B MFSD12 MGAT5B MGLL MIA3 MICA MICB MID2 MIDN MINPP1 MITF MKX MLKL MMACHC MMP13 MMP14 MMP19 MMP2 MMP7 MMP9 MN1 MNDA MOAP1 MOB3C MOCS3 MOSMO MOV10 MOXD1 MPIG6B MRC2 MREG MRM1 MS4A12 MS4A4A MS4A6A MS4A7 MSC MSMB MSMO1 MSR1 MT1A MT1F MT1G MT1H MT1M MT1X MT2A MTCP1 MTF1 MTHFD1L MTHFD2L MUC1 MVB12B MX1 MX2 MXD1 MYBPC3 MYC MYD88 MYO10 MYO1C MYO1E MYO1G MYO5C MYO6 MYOF N4BP1 NAB2 NABP1 NAIP NAMPT NAPA NBN NCAM1 NCAPG NCF1 NCOA3 NCOA7 NCR3LG1 NCS1 NDC80 NDN NECTIN2 NEFH NEMP1 NEURL3 NEXN NFE2L3 NFIL3 NFIX NFKB1 NFKB2 NFKBIA NFKBID NFKBIZ NFS1 NFXL1 NIBAN1 NIPAL1 NIPAL4 NKAIN1 NKD1 NKD2 NKX3-1 NLRC5 NME8 NMI NMRAL1 NOD1 NOD2 NOG NOS2 NOTCH3 NPAS2 NPC2 NPM3 NPR1 NPR2 NPTX1 NQO1 NR4A1 NR4A2 NR4A3 NRARP NRIP3 NRL NRN1 NRP2 NSUN7 NT5C3A NT5DC2 NTNG2 NTRK1 NUB1 NUDCD1 NUP160 NUP205 NUP43 NUP50 NUP62 NUPR1 NXPH4 OAS1 OAS2 OAS3 OASL ODC1 OGFR OLFM2 OLFML3 OLIG2 OLR1 OPRM1 OPTN OR2B11 OR52K2 OR52N4 OR5K2 OSBPL5 OSBPL6 OSBPL9 OSGIN1 OSM OSMR OTOF P2RX4 P2RX7 P2RY1 P2RY14 P2RY2 P2RY6 PABPC4 PADI2 PAK3 PALM2AKAP2 PAPOLG PAQR8 PARP10 PARP11 PARP12 PARP14 PARP15 PARP9 PARPBP PARS2 PATL2 PAX8 PAX9 PCBP3 PCDH11X PCDH17 PDCD1LG2 PDCD4 PDE4B PDE4DIP PDE6H PDE7B PDGFA PDGFB PDGFC PDGFRB PDGFRL PDK1 PDPN PEA15 PEAK1 PEAK3 PELI1 PEX11A PEX12 PFKFB3 PGAP1 PGBD1 PHACTR4 PHC3 PHF11 PHF23 PHLDA2 PHLDB1 PI3 PI4K2B PIK3R3 PIM3 PIPOX PIR PIWIL4 PKD2L1 PKDCC PKIB PKLR PKP2 PLA1A PLA2G4A PLA2G4C PLA2G7 PLAAT2 PLAAT3 PLAAT4 PLAAT5 PLAC8 PLAT PLAU PLAUR PLCB3 PLEK2 PLEKHA4 PLEKHF1 PLEKHG7 PLEKHH1 PLEKHN1 PLIN2 PLK2 PLK3 PLPPR4 PLSCR1 PLSCR2 PLSCR4 PMAIP1 PMEPA1 PML PMM2 PMP22 PNP PNPT1 PNRC1 POLN POLR1G POP1 PPARG PPFIA4 PPIF PPM1E PPM1K PPP1R10 PPP2R2A PPP2R5C PRAME PRDM1 PRDM11 PRDM16 PREPL PREX2 PRG4 PRICKLE1 PRKAG2 PRKAG3 PRKD2 PRLR PROCR PRR16 PRSS35 PSAT1 PSD3 PSEN2 PSMA6 PSMB10 PSMB11 PSMB8 PSMB9 PSME1 PSME2 PTGFRN PTK2B PTMA PTPRD PTPRN2 PTPRO PTPRU PUS1 PVRIG PXDC1 PXK PYCR1 PYHIN1 QNG1 RAB19 RAB24 RAB27A RAB33A RAB39A RAB42 RABAC1 RABGAP1L RAD9A RADIL RAI14 RALA RALGDS RAPGEF5 RAPH1 RASAL1 RASAL2 RASGEF1B RASGRP3 RASL10A RASL10B RASSF4 RBCK1 RBKS RBM11 RBM25 RBM43 RBMS2 RDH16 REC8 REEP3 RET RETREG1 RFPL4A RGL1 RGL4 RGS1 RGS13 RGS16 RGS20 RGS22 RHBDL3 RHOB RHOF RHPN1 RIF1 RIGI RIMBP3 RIMOC1 RIMS3 RIN2 RIPK1 RIPK2 RIPK3 RMI1 RMI2 RNASE4 RNASE6 RNASEL RND3 RNF114 RNF144B RNF19B RNF213 RNF222 RNF24 RNF34 RPL22 RPL41 RRBP1 RRH RSAD2 RSPH9 RTCB RTL5 RTN2 RTP4 RUBCN RUFY4 RUMY1 RXFP1 S100A2 S100A8 S1PR3 SAA1 SACK1G SAMD4A SAMD9 SAMD9L SAMHD1 SAMSN1 SASS6 SAT1 SCAMP5 SCAND3 SCARB2 SCG3 SCGB2A1 SCIMP SCIN SCLT1 SCN4B SCN5A SCO2 SDC2 SDC3 SDC4 SDS SEC14L2 SEC14L3 SEC22B SEC24D SEC62 SECTM1 SELL SEMA3B SEMA4D SEMA4G SEMA6A SEMA6B SEMA6D SENP8 SERINC2 SERPINB2 SERPINB7 SERPINB9 SERPINE1 SERPINF1 SERPING1 SERTAD1 SFT2D2 SGIP1 SGPP2 SHFL SHISA5 SHOX2 SIAH3 SIGLEC1 SIK1 SIRPA SIX4 SKIDA1 SKIL SLAMF1 SLAMF7 SLAMF8 SLAMF9 SLC12A8 SLC15A3 SLC16A1 SLC16A13 SLC16A3 SLC16A4 SLC18B1 SLC1A1 SLC1A3 SLC1A4 SLC23A2 SLC23A3 SLC24A3 SLC25A19 SLC25A28 SLC25A30 SLC25A53 SLC27A2 SLC28A2 SLC2A14 SLC2A3 SLC2A5 SLC35A2 SLC35E4 SLC35F5 SLC37A2 SLC38A3 SLC38A5 SLC39A8 SLC40A1 SLC41A2 SLC43A2 SLC45A2 SLC52A1 SLC6A9 SLC7A1 SLC7A11 SLCO3A1 SLCO4A1 SLCO5A1 SLFN12 SLFN5 SLIT2 SMAD3 SMAD7 SMCHD1 SMIM15 SMN2 SMTNL1 SNAI1 SNN SNX18 SNX24 SNX5 SOBP SOCS1 SOCS2 SOCS6 SOD2 SOS1 SP100 SP110 SP140 SPAG6 SPATC1 SPATS2L SPDYA SPHK1 SPIN4 SPINK1 SPON1 SPP1 SPPL2A SPSB1 SPTA1 SPTBN4 SPTLC2 SQLE SRBD1 SRC SRGAP2 SRGAP2B SRRM3 SRXN1 SSB SSBP3 SSTR2 SSTR3 ST3GAL4 ST3GAL5 ST3GAL6 ST6GALNAC1 ST8SIA4 STAP1 STARD4 STARD5 STAT1 STAT2 STAT3 STAT4 STEAP4 STIMATE STING1 STRIP2 STUM STX11 STX17 STX1A SUCNR1 SULF2 SUN2 SUSD3 SVBP SWAP70 SWT1 SYN1 SYNE2 SYNGR2 SYNJ1 SYNM SYT17 SYTL2 TAF1A TAFA2 TAFA3 TAGAP TAGLN TAMALIN TANK TAP1 TAP2 TAPBP TAPBPL TARS1 TAS2R14 TAS2R3 TAS2R4 TASL TBC1D17 TBX1 TBX3 TCF4 TCF7L2 TCHH TCIRG1 TCN2 TDRD6 TDRD7 TEAD1 TENT5A TENT5B TENT5C TFEC TFPI TFRC TGM1 TGM2 TGM5 THBD THBS1 THNSL1 THTPA TIFAB TIMD4 TIMP1 TIMP3 TIMP4 TINAGL1 TIPE3 TJP1 TKTL1 TLCD1 TLK2 TLN2 TLR1 TLR2 TLR3 TLR7 TLX2 TM2D2 TM4SF1 TM4SF19 TMEM106A TMEM123 TMEM140 TMEM171 TMEM177 TMEM178B TMEM184A TMEM186 TMEM187 TMEM217 TMEM229B TMEM244 TMEM255A TMEM266 TMEM268 TMEM41B TMEM51 TMEM52B TMEM54 TMEM60 TMEM62 TMEM63A TMOD3 TMPRSS3 TNF TNFAIP3 TNFAIP6 TNFRSF10A TNFRSF11A TNFRSF12A TNFRSF18 TNFRSF25 TNFRSF4 TNFRSF9 TNFSF10 TNFSF13B TNFSF14 TNFSF15 TNFSF18 TNFSF8 TNIK TNIP3 TNK2 TNNI1 TNNT2 TNS1 TOR1AIP2 TOR1B TOR3A TPRA1 TPRG1 TRADD TRAF1 TRAF5 TRAFD1 TRANK1 TREM2 TREX1 TRIB2 TRIB3 TRIM14 TRIM21 TRIM22 TRIM25 TRIM31 TRIM34 TRIM36 TRIM38 TRIM5 TRIM56 TRIM6 TRIM6-TRIM34 TRIM68 TRIM69 TRIP6 TRMT1L TRMT5 TRNT1 TRPA1 TRPC3 TSACC TTC21A TTC39B TTC7B TUBB1 TUFT1 TXNDC17 TXNIP TXNRD1 TYMP TYRO3 UBA6 UBA7 UBD UBE2L6 UBE2QL1 UBE2S UBE2Z UBFD1 UBQLNL UBTD2 UCP3 UGDH UGT1A1 UGT1A10 UGT1A3 UGT1A4 UGT1A5 UGT1A6 UGT1A7 UGT1A8 UGT1A9 ULK4 UNC93B1 UPB1 UPP2 USP18 USP25 USP37 USP44 UST VAMP5 VASH1 VEGFA VEGFC VGF VGLL2 VMO1 VMP1 VRK2 VWCE WARS1 WDCP WDFY1 WDR5B WDR64 WHAMM WHRN WIPF1 WLS WNT1 WNT10A WNT5A XAF1 XDH XRN1 YAE1 YAP1 YBX3 YEATS2 YJEFN3 YPEL4 ZBED1 ZBED8 ZBED8L ZBP1 ZBTB21 ZBTB42 ZBTB43 ZBTB46 ZBTB6 ZBTB9 ZC3H12A ZC3H12C ZC3HAV1 ZC3HAV1L ZCCHC2 ZEB2 ZFHX2 ZFP3 ZFP36 ZFP37 ZFYVE16 ZFYVE26 ZFYVE27 ZG16B ZKSCAN4 ZKSCAN7 ZMYND15 ZNF107 ZNF132 ZNF140 ZNF148 ZNF175 ZNF181 ZNF189 ZNF2 ZNF200 ZNF205 ZNF221 ZNF225 ZNF229 ZNF234 ZNF239 ZNF257 ZNF260 ZNF28 ZNF285 ZNF322 ZNF350 ZNF366 ZNF384 ZNF385B ZNF419 ZNF436 ZNF441 ZNF470 ZNF485 ZNF501 ZNF540 ZNF541 ZNF543 ZNF547 ZNF572 ZNF583 ZNF594 ZNF610 ZNF613 ZNF616 ZNF618 ZNF620 ZNF684 ZNF691 ZNF696 ZNF701 ZNF704 ZNF772 ZNF780A ZNF780B ZNF816 ZNF829 ZNF835 ZNF844 ZNF850 ZNF879 ZNFX1 ZNG1B ZNG1E ZNG1F ZNRF2 ZSCAN20 ZSCAN22 ZSWIM3 ZSWIM4 ZUP1
Column: 12977_2018_409_MOESM1_ESM.xlsx-MAGcCK_analysis-Gene
Caption: A CRISPR knockout screen identifies IFITMs as blocking SAMHD**1**  Additional file 1: Table S1. Complete MAGeCK analysis. For each gene present in the knockout ISG library, we indicate the MAGeCK gene score, rank, and the associated p value as determined by MAGeCK. Values of IFNα induction based on Goujon et al. [29] are also shown

Paper: PMC5859395
